Gene lists read by software from the paper's tables and supplementary files (Rummagene). Names were converted to human gene symbols, whatever the organism studied; row order is not kept.

Genes (63): ADCY6 ADGRV1 ARHGAP10 ARHGAP8 BOD1L1 CALCOCO2 CDH13 CELSR1 CENPF CEP164 CFAP46 CHD1L DAAM2 DDX11 DMBT1 DNAH5 DOCK2 DYNC2H1 FAT2 FCRL2 FHIP2B FRG2B GALNT10 GATA6 GLDC GLI1 INHBE INTS11 ITGB7 KCNG1 KMT2D KRT15 KRTAP2-2 LRP1 LRP2 MUC12 MUC5B NOP14 NPC1 NSMAF OR10G2 PCNX2 PGAP3 PRPF40B PZP QRICH2 RLN1 RNF170 RPRD2 SCAF11 SELENOM SGSM3 SLIT3 SOX30 TAF1C TBC1D1 TBC1D9B TEX14 TRIOBP USH2A WWC1 ZNF646 ZPR1
Column: 41467_2019_12620_MOESM2_ESM.xlsx-Tabelle1-Additional_variants_identified_by_whole_exome_sequencing
Caption: recessive German family with early-onset HSP complicated by axonal peripheral neuropathy (family A, Fig. **1**)  Supplementary Data 1

Paper: PMC6803694
